Paper: PMC4241133
Source: Rummagene, which extracts columns of genes from supplementary tables. Genes are given as human symbols even where the study used another organism, and not in the table's order.

Column: v1.xml-TABLE_2-Gene; v1.xml-TABLE_4-Unnamed_1
Genes (28): GRIA1 GRM4 SLC1A1 GRM5 SLC1A2 GRM1 GRIK4 GRIA4 GRM7 GRM8 GRIN3A GRIA3 SLC17A7 GRIN1 GRIN2C GRIN3B GRIN2D GRIN2A GRM3 GRIK5 SLC1A3 GRIA2 SLC1A6 GRIK1 GRM2 GRIK3 GRIK2 GRIN2B

Column: v1.xml-TABLE_2-Unnamed_4
Genes (18): GRIN3B GRIA3 GRIN2D GRIA2 SLC1A2 GRIN2B GRIN2C SLC1A6 SLC1A1 SLC17A7 GRIA1 GRIK5 GRIA4 GRIN3A GRIN2A GRIK4 SLC1A3 GRIN1

Column: v1.xml-TABLE_3-Gene
Genes (26): GRIK4 GRIK3 GRIK1 GRM5 SLC1A1 GRIK5 GRIA1 SLC1A3 GRIN2A SLC1A6 GRM8 GRM3 GRIA4 GRM7 GRIK2 GRIN2C GRIN2D GRM2 GRIA3 SLC1A2 GRIA2 GRM1 GRIN2B GRM4 GRIN3A GRIN1
